Paper: PMC2688698
Source: Rummagene, which extracts columns of genes from supplementary tables. Genes are given as human symbols even where the study used another organism, and not in the table's order.

Column: v1.xml-Table_1-Gene
Genes (5): CYBB, GAPDH, NOS1, NOX1, NOX4
